Paper: PMC13722688
Source: Rummagene, which extracts columns of genes from supplementary tables. Genes are given as human symbols even where the study used another organism, and not in the table's order.

Column: 42003_2026_10744_MOESM2_ESM.pdf-12-Unnamed_0
Genes (9): TCAF2, CDK18, PRDM16, FERMT3, STARD4, HSPA1B, MOV10, ZBTB42, GSDMD
